Gene lists read by software from the paper's tables and supplementary files (Rummagene). Names were converted to human gene symbols, whatever the organism studied; row order is not kept.

Genes (8): BMAL1, CRY1, STAR, CLOCK, PER3, PER2, CRY2, BMAL2
Column: main.nxml--Genes
Caption: remained low (Figure 1F). The rhythmic characteristics of all clock genes are summarized in **Table 1**  Rhythmic characteristics of clock genes and steroidogenic enzyme genes in goose ovarian preovulatory granulosa cellsBMAL1BMAL2PER2PER3CRY1CRY2CLOCKLHRSTARCYPLLA1HSD3B

Genes (10): CRY1, CYP11A1, GAPDH, BMAL2, PER3, CRY2, BMAL1, STAR, CLOCK, PER2
Column: mmc1.docx-1-Gene_name

Paper: PMC10598734
